Source: Rummagene, which extracts columns of genes from supplementary tables. Genes are given as human symbols even where the study used another organism, and not in the table's order.

Genes (20): EZH2 IGF1R TP53 FGF7 MKI67 DNMT1 CDKN2A CDH1 SNAI1 SNAI2 CXCL12 VIM GPER1 MMP2 AR IGF1 MMP9 FGFR1 RUNX3 ZEB2
Column: biomedicines-13-01815.nxml-Table_3-Genes

Genes (17): VIM RUNX3 FGFR1 FGF7 ZEB2 SNAI2 CXCL12 GPER1 EZH2 CDH1 MMP9 MMP2 AR IGF1R MKI67 IGF1 SNAI1
Column: biomedicines-13-01815.nxml-Table_4-Genes

Genes (19): RUNX3 BRCA1 DNMT1 CDH1 SNAI2 CXCL12 ZEB2 VIM MKI67 IGF1R FGFR1 IGF1 MMP2 GPER1 FGF7 SNAI1 EZH2 AR MMP9
Column: biomedicines-13-01815.nxml-Table_5-Unnamed_0

Paper: PMC12383840
